Gene lists read by software from the paper's tables and supplementary files (Rummagene). Names were converted to human gene symbols, whatever the organism studied; row order is not kept.

Genes (61): HLA-DMA, HAVCR2, CD27, TNFSF14, VTCN1, KIR3DL3, BTLA, LAG3, HLA-DMB, KIR3DL1, CD28, HLA-DPB1, TNFRSF9, ICOSLG, TNFRSF4, CD274, HLA-DQB1, TNFRSF14, CD226, CEACAM1, BTNL9, CD47, HLA-DOA, TNFSF4, HLA-DRA, CD160, HLA-C, TDO2, TNFSF9, HLA-DOB, HLA-DRB5, CD96, CD70, CTLA4, PVR, BTNL3, HLA-DQA1, IDO1, SIRPA, CD80, CD86, TNFSF18, ICOS, CD40, HLA-B, CD209, BTN2A1, CD276, KIR2DL4, KIR2DL3, KIR2DL1, PDCD1LG2, BTN2A2, KIR3DL2, HLA-DPA1, CD40LG, PDCD1, TNFRSF18, TIGIT, LGALS9, HLA-DRB1
Column: Table1.xls-Supplementary_Table_3-gene

Paper: PMC12520639
